Paper: PMC7645261
Source: Rummagene, which extracts columns of genes from supplementary tables. Genes are given as human symbols even where the study used another organism, and not in the table's order.

Column: EMBR-21-e49305-s003.xlsx-工作表1-Dataset_EV1_Analysis_of_sgRNA_abundance_by_next_generation_sequencing
Caption: which are known as HIV latency‐associated genes (Boehm et al, 2013) (Fig 1E and **Dataset EV1**)  Dataset EV1  Click here for additional data file
Genes (998): AAK1, ABCA3, ABCE1, ABCG8, ABHD12B, ABLIM1, ACER1, ACP6, ACSL5, ACSS2, ACTBL2, ACTR2, ACVR1B, ADAM33, ADAM8, ADAMTS8, ADAMTSL1, ADARB1, ADGRA3, ADGRE3, ADIRF, ADK, ADRA2A, AFF3, AFMID, AIM2, AK7, AKAP10, AKIRIN1, AKR1B1, ALDH3B2, ALDH7A1, ALG14, ALKBH1, ALKBH4, ALMS1, ALX1, AMOTL1, ANKRD10, ANKRD13A, ANKRD28, ANXA8L1, AP3S2, APOC4, ARAP1, ARFIP2, ARG1, ARG2, ARHGAP6, ARHGEF5, ARHGEF7, ARID4A, ARL13B, ARL5A, ARL9, ARMCX5-GPRASP2, ARRDC2, ARSI, ASB15, ASB16, ASNSD1, ASS1, ATAD3A, ATF7IP, ATG2A, ATL3, ATN1, ATP1A4, ATP1B1, ATP6V1H, ATP8B4, AZGP1, B4GALT4, BAG4, BAGE5, BAIAP2L1, BANP, BAZ1B, BBS10, BCL2L13, BEND3, BHLHE40, BICD2, BLOC1S3, BLVRA, BNC1, BPIFB1, BRD2, BRD4, BRICD5, BRINP3, BTBD10, BTC, BTNL9, C10orf53, C10orf71, C16orf96, C19orf73, C1orf146, C1orf162, C1orf198, C1orf94, C22orf31, C3orf62, C4orf51, C5AR1, C6orf132, C6orf47, C8orf74, CA14, CAB39L, CABCOCO1, CAMTA2, CAPN10, CAPN9, CARF, CARMIL2, CASP12, CAVIN1, CAVIN2, CBX7, CC2D1B, CCAR2, CCDC149, CCDC159, CCDC183, CCDC24, CCDC8, CCDC88A, CCL4L2, CCL7, CCNB1IP1, CD1E, CD69, CD93, CDC42EP4, CDC50A, CDCP2, CDH26, CDH3, CDK8, CDKN1C, CDO1, CDY1B, CEMP1, CENPO, CEP104, CEP162, CEP250, CFAP46, CFAP65, CFHR5, CGGBP1, CHD1L, CHD6, CHGA, CHRD, CHRM4, CHRNA4, CHST1, CIDEB, CIMAP1A, CIMAP1B, CKLF-CMTM1, CKMT1A, CLC, CLEC9A, CLIC6, CMTM3, CMTM8, CMTR2, CNGA2, CNOT12, CNTLN, CNTN1, CNTNAP1, COG6, COL11A2, COL4A1, COPS4, COX4I2, CPA4, CPLANE2, CPS1, CPVL, CRAT, CREBRF, CREG2, CRK, CRYM, CS, CSMD1, CSNK1G2, CSTB, CT83, CTAG1B, CTNND1, CTPS2, CTRB2, CTRL, CTSA, CTXN1, CUL4A, CUX1, CXCL3, CXCR2, CXorf38, CXorf49B, CYB561A3, CYB5R4, CYB5R5, CYP11B1, CYP2A7, CYP2S1, CYP4Z1, CYTH2, CYTH3, DAB2IP, DCAF12L2, DCBLD1, DCD, DCPH1, DCTN3, DDI1, DDI2, DDX25, DDX43, DDX59, DECR2, DEF8, DEFB103B, DEFB104B, DEFB129, DENND4C, DGKB, DGKD, DGKK, DGKQ, DHX35, DIXDC1, DKK3, DMAC2, DMRTA1, DNAJA3, DNAJC16, DOP1B, DPPA3, DPY19L3, DRG1, DSCC1, DUSP3, DVL3, DZIP3, EBF2, ECI2, ECPAS, EFCC1, EFHC1, EHD3, EIF1AD, EIF3E, ELMO2, EMC6, EMC7, EMC8, EMG1, ENDOD1, ENDOG, ENHO, ENKUR, ENO3, ENPP7, ENTPD7, EOLA2, EPC1, EPHX4, ERG28, ERI1, ERI2, ETFDH, ETNK1, EVC2, EXTL3, F7, FABP1, FABP2, FAM117B, FAM133B, FAM168B, FAM170B, FAM184A, FAM20C, FAM220A, FAM47B, FAM76A, FAM81B, FAM86B2, FAM9B, FAM9C, FAN1, FAU, FBLN5, FBN1, FBXO3, FERRY3, FGD1, FGF1, FGF20, FGF21, FGFR1, FHL1, FHL5, FKBP3, FLVCR2, FMN1, FNDC1, FNDC3A, FNIP2, FNTA, FOXD4, FOXE3, FPR3, FREM3, FSTL5, FUT4, FYN, GABPB2, GABRA3, GAGE7, GALNTL6, GANC, GARIN1A, GARIN2, GAS2L3, GATAD2A, GCG, GDA, GDI2, GDPGP1, GEMIN4, GEMIN7, GGCX, GGT5, GIPC1, GIPC3, GIPR, GKAP1, GKN1, GLB1L3, GLDN, GLMP, GMPR, GNA11, GNPDA2, GPAM, GPD1, GPNMB, GPR151, GPR171, GPR179, GPR75, GPRC5D, GPX1, GRHL2, GRIPAP1, GRM1, GSTZ1, GTF2B, GUCY2D, H1-8, H2AC1, H4C3, HAGH, HAP1, HAS2, HAS3, HAUS6, HDGFL3, HEATR9, HENMT1, HEPACAM, HGF, HHIPL1, HIBCH, HK3, HLA-A, HMCES, HMCN1, HMGB3, HNMT, HNRNPDL, HOXA10, HOXB6, HOXB7, HPCAL4, HPSE2, HPX, HS3ST1, HSD17B11, HSDL2, HSFY2, HSPA13, HSPH1, HTR3D, HTRA3, IDO1, IFI44L, IFNAR2, IFNGR2, IFNL1, IFT43, IGFBPL1, IK, IKBKG, IL17RE, IL18BP, IL22RA2, IL31RA, IMPACT, IMPG1, INO80D, INSM2, IRF5, IRF6, IRX1, ISG20, ISL2, ISOC2, ITGA2B, ITK, ITPR2, ITPRIP, ITSN1, IZUMO1, KANSL1, KAZALD1, KBTBD11, KCNF1, KCNG3, KCNJ18, KCNK5, KCNN1, KCTD1, KCTD17, KDR, KGD4, KIAA0513, KIAA0586, KIF2A, KIF6, KIF7, KLHDC1, KLK13, KLK9, KLRG1, KMT2A, KRCC1, KRT34, KRT35, KRT71, KRT82, KRTAP10-3, KRTAP4-9, KRTAP5-4, LAMC1, LBX1, LCE1C, LCE1F, LCE3A, LCE3C, LCNL1, LDHAL6A, LDLRAP1, LGALS9, LHFPL4, LHX5, LILRA4, LIMA1, LIMK2, LINGO2, LIPA, LIPE, LNX2, LPCAT2, LRATD1, LRCH1, LRMDA, LRRC25, LRRC37B, LRRC40, LRRC4B, LRRTM1, LRTOMT, LSAMP, LTB4R, LTBR, LY6G6D, LY6H, LYPD2, LYVE1, MAB21L2, MANBA, MAP1LC3C, MAP3K5, MAP6, MAPK13, MAPK15, MARCO, MASP2, MATR3, MBD2, MBD3L1, MBD3L5, MC2R, MCEMP1, MED11, MED12, MEOX2, MEPE, MET, METTL26, METTL6, MEX3A, MFAP5, MICALL2, MLANA, MLLT10, MLLT11, MOGAT3, MPLKIP, MPPED2, MRE11, MRPL33, MRPS31, MSANTD3, MSRA, MTA1, MTCH2, MUC21, MUC7, MYEF2, MYLIP, MYOG, MZT1, N4BP3, NACC2, NAGK, NANOS1, NBEA, NBL1, NBPF15, NCALD, NCEH1, NCLN, NCOA3, NCOA7, NCR3LG1, NDUFB5, NGEF, NIPSNAP3B, NKX2-1, NKX2-8, NLRP7, NMBR, NMU, NMUR1, NNT, NOS1, NOS3, NOSIP, NPHP4, NR1D2, NR1I3, NR2E1, NR3C1, NR6A1, NRBP2, NRDE2, NRSN2, NSA2, NSDHL, NUCB2, NUDT6, OBSCN, OCM, OGFR, OPRM1, OPTC, OR10G3, OR10J1, OR1B1, OR2AK2, OR2B11, OR2J3, OR2T1, OR2T3, OR4D11, OR4F6, OR51F2, OR51G2, OR52H1, OR52M1, OR5AU1, OR5D18, OR5H15, OR6B2, OR6M1, OR6V1, OR7G3, OR9A2, OSBPL7, OSMR, OVCA2, OXGR1, P2RX3, PAAF1, PABPC1L, PACC1, PACS2, PADI4, PAFAH1B2, PANK4, PANX3, PAPSS2, PAQR4, PAQR5, PATE2, PAX2, PAXBP1, PCDH9, PCDHA12, PCDHB16, PCDHB6, PCDHGC5, PCSK6, PDIA5, PDZD11, PEBP1, PEPD, PEX26, PEX6, PGLYRP1, PGLYRP2, PGPEP1L, PHF12, PHGR1, PHLDA3, PIGS, PIGT, PINK1, PINLYP, PIRT, PKHD1, PKIA, PLA2G2E, PLAGL1, PLCB1, PLCXD2, PLD5, PLEK2, PLEKHA8, PLEKHS1, PLIN1, PLP1, PLXDC2, PMP22, PNMA6A, POLE, POLR2A, POM121L12, POMK, POMT2, POP7, POU2AF2, POU2AF3, POU2F3, PPIAL4G, PPIF, PPP1R17, PPP1R3D, PPP2R3A, PPP3CB, PPTC7, PRAG1, PRB3, PRCP, PRDM12, PRICKLE3, PRKAR1B, PRKAR2A, PRKCA, PROK1, PROM1, PROS1, PROSER2, PRPF31, PRPF6, PRR11, PRR13, PRR20E, PRRT2, PSG4, PSMA8, PSRC1, PTGFRN, PTP4A1, PTPN14, PTX3, PXDC1, PYCR3, QRFPR, QTMAN, RAB11FIP3, RAB28, RAB3IP, RAB4B, RAB6D, RASA3, RASEF, RASL11B, RBMY1J, RCL1, REV1, RFC1, RHOBTB3, RHOXF1, RIC1, RIIAD1, RINL, RITA1, RNASE10, RNASE13, RNF175, RNF5, RNF7, ROCK2, ROPN1, RPL27A, RPL36A, RPP25L, RPS23, RSAD1, RTN2, RUMY2, RUNX3, RXFP3, S100A4, S100P, SAMD5, SASH3, SAXO5, SCG3, SCGB1A1, SCGB3A2, SCN3A, SCOC, SCRN1, SEC24C, SEC31B, SEMA4A, SEMA6B, SERBP1, SERINC2, SERPINA5, SERTAD3, SFR1, SFTPA1, SFTPA2, SFXN2, SGMS2, SH2D7, SH3GL3, SIK1, SIRT3, SKOR1, SLC16A3, SLC16A8, SLC17A8, SLC1A5, SLC22A4, SLC22A5, SLC25A10, SLC25A3, SLC25A36, SLC25A4, SLC25A41, SLC26A1, SLC30A1, SLC35A1, SLC35E4, SLC36A4, SLC43A3, SLC6A1, SLC6A5, SLC7A6, SLCO1B1, SLCO4A1, SLFN11, SLIT1, SLITRK1, SMAD7, SMARCE1, SMIM12, SMPD3, SMR3B, SMURF1, SMYD5, SNTA1, SNX15, SOX5, SP8, SPEF1, SPG7, SPIN2A, SPINK2, SPINT2, SPP1, SPRED2, SPRR1B, SPRY1, SPTLC1, SRARP, SRBD1, SRFBP1, SRP54, SRPK1, SS18L2, SSUH2, SSX2B, ST7L, STAMBPL1, STMN1, STON1-GTF2A1L, STX18, STX1A, SULF1, SULT1A2, SUPT3H, SUPV3L1, SUSD6, SV2C, SYCP2L, SYNRG, SYS1, TAC3, TARBP1, TAS2R46, TATDN3, TAX1BP3, TBC1D14, TBC1D2B, TBCCD1, TBX20, TCF4, TCF7, TCP10L, TCTN1, TECTB, TESK2, TESPA1, TEX11, TEX264, TEX36, TFAP2B, TGFB2, THSD7B, THY1, TIAM1, TLE1, TLL1, TLR3, TM9SF3, TMC8, TMEM150B, TMEM168, TMEM179B, TMEM184B, TMEM205, TMEM221, TMEM233, TMEM26, TMEM37, TMEM41A, TMEM59, TMEM68, TMEM86A, TMEM98, TMPRSS6, TMTC3, TMUB1, TNF, TNFRSF21, TNNI1, TNNI3, TP53TG3C, TPD52, TPM3, TPSG1, TRAM1, TRIM28, TRIM32, TRIM5, TRIM61, TRIM64, TRIM67, TRNP1, TRPM4, TRPM5, TRPM8, TRPV3, TSLIG3C, TSPAN13, TSPAN17, TSPAN9, TUBA1A, TUBAL3, TUBB1, TVP23C-CDRT4, TWF1, TXLNA, TXNDC11, TXNRD2, UBAP1L, UBB, UBE2Q2, UBLCP1, UCKL1, UCP1, UGT1A9, UNC79, UQCRH, USP17L2, USP17L21, USP17L30, USP17L5, USP19, USP32, USP54, UTS2, VAV1, VAV3, VCX3B, VEPH1, VGF, VPS25, VSIG10, VSIG4, VWCE, WARS2, WASF1, WDFY1, WDR72, WDR93, WFDC13, WFS1, WNT2, WNT3A, WNT5A, WNT5B, XCL1, XPO6, YLPM1, YRDC, YWHAG, ZBED11, ZDHHC16, ZFHX2, ZFPM1, ZFYVE1, ZNF142, ZNF200, ZNF239, ZNF251, ZNF264, ZNF280A, ZNF280C, ZNF333, ZNF365, ZNF444, ZNF467, ZNF503, ZNF530, ZNF551, ZNF577, ZNF582, ZNF589, ZNF609, ZNF630, ZNF649, ZNF662, ZNF683, ZNF785, ZNF804A, ZNF835, ZNG1E, ZNRF3, ZRANB1, ZXDC
